Paper: PMC5719420 (part 1 of 2)
Source: Rummagene, which extracts columns of genes from supplementary tables. Genes are given as human symbols even where the study used another organism, and not in the table's order.

Column: 41467_2017_1573_MOESM5_ESM.xlsx-Switching_Genes-Gene_overlap_DOX24hrs_UP_DOWN_with_DOX24hrs_-DOX48hrs_DOWN_UP
Caption: per condition was isolated using the RNAeasy Kit (74104, Qiagen) and RNase-Free DNase Set (79**2**)  Supplementary Data 2
Genes (441): ABLIM3, ACAT2, ACD, ACLY, ACSL3, ACSL4, ACSS2, ADAM11, ADGRL1, ADISSP, AGPAT2, AHNAK2, AIM2, ALDH1L2, ALPK1, ANTKMT, AP5B1, APBA3, APH1B, APOE, ARFGAP1, ARFRP1, ARHGAP21, ARHGDIA, ARMC6, ARRDC3, ARRDC4, ATAD3A, ATAD3B, ATP10B, ATP13A2, ATP5F1D, AURKAIP1, AXIN1, B4GALT5, BAIAP2L2, BBLN, BCL2L12, BIRC7, BOP1, BRAT1, BRD1, C19orf25, CACNA1H, CAPN15, CAPNS2, CBARP, CCAR2, CCDC124, CCDC85B, CCDC86, CCN1, CCN2, CD320, CD47, CDCA4, CDH24, CDT1, CENPB, CENPM, CEP131, CFAP206, CFI, CHAF1A, CHCHD6, CHERP, CHLSN, CHTF18, CLCN3, CLCN6, CLN6, CLPP, CLUH, COG6, COMTD1, CORO7, CORO7-PAM16, CPTP, CROCC, CTU2, CXCL1, DAZAP1, DDIT3, DDX39A, DHCR7, DIPK1B, DNAAF5, DNAJB9, DNM3, DOHH, DPP7, DST, DTX3L, DUS1L, DUS3L, DUSP23, DUSP7, E2F1, ECSIT, EEF1D, EFHD1, EFHD2, EFNA1, EIF2AK3, ELOVL6, EMC6, EN2, EPHA2, ERBB3, ERG28, ERO1B, ESRRA, FADS1, FADS2, FAM47E-STBD1, FBLN1, FBXW9, FCRLA, FDFT1, FDPS, FLYWCH1, FNDC10, FZR1, GADD45B, GATAD2A, GATD1, GBP2, GDF15, GGPS1, GIGYF1, GLT8D1, GNB1L, GNE, GOLGB1, GON4L, GPR155, GRAMD1A, GRIK2, GRK6, GRWD1, GSTP1, H2AX, HACL2, HASPIN, HAUS7, HERC6, HERPUD1, HIC2, HIP1R, HLX, HMGCR, HMGCS1, HPDL, HSD17B7, HYAL2, ID3, IDI1, IFI16, IFIT2, IFRD2, IL13RA1, IL16, IL21R, IMP3, INO80E, INPP5F, INS, INS-IGF2, INSIG1, ISOC2, ITPA, ITPR2, KAT2B, KATNB1, KHSRP, KIAA2013, KIF18B, KLF16, KLF2, KLF7, LACC1, LAGE3, LAMA4, LCAT, LDLR, LIG1, LIPA, LMNB2, LRATD2, LRP3, LRP8, LRPAP1, LRRC45, LRRD1, MAFK, MAMDC4, MAP3K14, MAP9, MCM2, MCM5, MCM7, MCRIP2, METRNL, MEX3D, MFSD12, MICOS13, MIF, MRPL12, MRPL23, MRPL34, MRPL4, MRPL41, MRPL52, MRPL57, MRPS12, MRPS2, MRPS26, MRPS34, MSMO1, MTG2, MTLN, MVK, MXI1, MYBBP1A, MYBL2, NAA60, NBL1, NCLN, NCOA1, NCOR2, NDUFS7, NDUFV1, NGFR, NHERF2, NMRK1, NMRK2, NOL12, NOX4, NPTX1, NR4A1, NREP, NRIP1, NSDHL, NSMF, NTMT1, NXT1, OPHN1, ORC1, P2RY11, PANK4, PARP4, PARP9, PDZRN3, PEPD, PFKP, PGAM5, PGAP6, PHF11, PIM3, PJA2, PKMYT1, PKN3, PLCD4, PLEKHG1, PLK1, PLXNA1, PLXND1, PMPCA, POLD1, POP7, PPAN-P2RY11, PPP1R37, PRKD1, PRMT7, PRPF31, PSMB10, PTBP1, PTGES2, PTMA, PTP4A3, PTRH1, PUS1, PUSL1, PWWP2B, RAB5A, RAB5B, RABL6, RALY, RANGAP1, RASSF2, RBM14, RBM38, RBM42, RDH13, RECQL4, REEP4, RELT, REPIN1, RESF1, RETREG1, RGS2, RHOB, RHOT2, RNF125, RNF126, RNF44, RPL36, RPS19BP1, RPUSD1, RRP1, RRP7A, RRP9, RRS1, RTEL1, SAPCD2, SAV1, SBF1, SC5D, SCARF2, SCD, SCG2, SCML2, SCRG1, SEC31B, SEL1L, SELENOO, SERPINA3, SFXN3, SGTA, SH3BP1, SH3GL1, SH3GLB2, SHC4, SHROOM2, SHROOM4, SIVA1, SKAP2, SLC16A4, SLC19A1, SLC25A10, SLC25A25, SLC25A39, SLC26A2, SLC2A6, SLC33A1, SLC50A1, SLC52A2, SLC66A2, SLC7A11, SLFN5, SLX9, SMIM14, SNRPB, SNX8, SPATC1L, SPHK1, SPHK2, SPINK1, SPNS1, SQLE, SQOR, ST6GALNAC2, STARD4, SURF6, SYDE1, SYNC, TACC3, TAX1BP3, TCF3, TCOF1, TDRKH, TEAD4, TEDC1, TELO2, TERT, TF, TFAP4, THAP4, THAP7, THBS3, THOP1, TIMM13, TK1, TMC7, TMED1, TMEM135, TMEM161A, TMEM201, TMEM250, TMEM259, TMEM50B, TMOD2, TMTC2, TNKS, TOMM40, TONSL, TP53INP1, TREX2, TRIM16, TRMT2A, TRMT61A, TRMU, TSC22D3, TSPAN10, TSPAN15, TTLL12, TTR, TUBA1A, TUBB4B, TXNIP, UBALD1, UBE2S, UNKL, UPF1, UQCC5, USE1, VPS51, WARS1, WASHC3, WDR18, WDR47, WIPI1, WNK2, WNT10B, XRCC3, YDJC, YPEL2, ZBED1, ZBTB17, ZMYM5, ZMYND19, ZNF117, ZNF224, ZNF25, ZNF511, ZNF524, ZNF549, ZNF668, ZNF84, ZPLD1, ZSCAN30

Column: 41467_2017_1573_MOESM5_ESM.xlsx-DOX_24hrs-DOX_24hrs_over_-DOX_24hrs
Caption: per condition was isolated using the RNAeasy Kit (74104, Qiagen) and RNase-Free DNase Set (79**2**)  Supplementary Data 2
Genes (2201): A1BG, ABCA2, ABCA5, ABCB8, ABCB9, ABCC2, ABCC4, ABCD1, ABHD14A, ABHD17A, ABHD18, ABI1, ABITRAM, ABL1, ABLIM3, ABT1, ACACA, ACAD11, ACAN, ACAP3, ACAT2, ACBD3, ACBD4, ACCS, ACD, ACLY, ACOT7, ACOX1, ACP2, ACSF3, ACSL1, ACSL3, ACSL4, ACSS2, ACTB, ACTN1, ACTN4, ACTR1B, ACTR6, ACVR1C, ADAM11, ADAM15, ADAM19, ADAMTS1, ADAMTSL4, ADAMTSL5, ADAT3, ADCY1, ADD3, ADGRB2, ADGRE2, ADGRL1, ADISSP, ADM, ADORA2A, ADPRM, ADRA2A, ADRM1, AFAP1, AFF3, AGAP9, AGO4, AGPAT2, AGPAT3, AGRN, AGTRAP, AHCYL2, AHDC1, AHNAK2, AIM2, AIP, AJM1, AJUBA, AK4, AKAP19, AKAP9, AKR1C2, AKT1, AKT1S1, AKT2, ALCAM, ALDH16A1, ALDH1A1, ALDH1A3, ALDH1L2, ALDH3B1, ALDOA, ALKBH4, ALKBH7, ALPK1, ALYREF, AMH, AMIGO3, AMOTL2, AMPD2, ANAPC11, ANAPC2, ANGPTL4, ANGPTL6, ANK2, ANKRD1, ANKRD11, ANKRD13B, ANKRD13D, ANKRD36, ANKRD44, ANKS3, ANTKMT, ANTXR1, AOC2, AP1B1, AP1M1, AP2A1, AP2A2, AP2S1, AP4M1, AP5B1, AP5Z1, APBA3, APH1B, APOE, APRT, ARAF, ARF1, ARF5, ARFGAP1, ARFRP1, ARHGAP21, ARHGAP22, ARHGAP26, ARHGAP28, ARHGAP33, ARHGAP39, ARHGAP42, ARHGAP45, ARHGDIA, ARHGEF10L, ARHGEF16, ARHGEF17, ARHGEF18, ARHGEF19, ARHGEF3, ARID3A, ARID5A, ARK2N, ARL1, ARL2, ARL4C, ARL6IP4, ARL6IP5, ARMC5, ARMC6, ARMCX3, ARNT2, ARPC1B, ARRDC1, ARRDC3, ARRDC4, ARSA, ARTN, ARVCF, ASAH1, ASAP3, ASPHD1, ASPSCR1, ATAD3A, ATAD3B, ATF5, ATG10, ATG101, ATG16L2, ATG2A, ATG4A, ATG4D, ATM, ATN1, ATOSA, ATP10B, ATP13A1, ATP13A2, ATP1B1, ATP5F1D, ATP6V0C, ATP6V0E2, ATP7A, ATP8A1, ATRX, AURKAIP1, AVPI1, AXIN1, AXL, B3GALT2, B3GAT3, B3GNT2, B4GALT5, B9D2, BAAT, BAD, BAHD1, BAIAP2, BAIAP2L2, BANP, BAX, BAZ2B, BBLN, BCAM, BCAR1, BCKDK, BCL2A1, BCL2L1, BCL2L12, BCL7C, BCL9L, BDNF, BDP1, BHLHE40, BHLHE41, BICRA, BIRC2, BIRC3, BIRC7, BKGD, BLOC1S5, BLTP1, BLTP3A, BNC2, BNIP3, BOK, BOP1, BORCS8-MEF2B, BRAT1, BRD1, BRD4, BRF1, BRMS1, BRSK2, BSG, BTBD2, BTN3A2, BTRC, C11orf68, C12orf76, C16orf95, C19orf25, C19orf47, C1orf122, C1orf159, C1orf198, C1orf21, C1orf35, C21orf58, C21orf91, C4orf33, C5, C8orf44-SGK3, C8orf58, C8orf82, CACFD1, CACNA1H, CACTIN, CADM4, CAMLG, CAPG, CAPN10, CAPN15, CAPNS2, CAPRIN2, CARD10, CARD9, CASKIN2, CATSPERQ, CAVIN1, CAVIN3, CBARP, CBX2, CBX4, CBX6, CBX7, CBX8, CBY1, CC2D1A, CC2D2A, CCAR2, CCDC102A, CCDC112, CCDC12, CCDC124, CCDC137, CCDC14, CCDC61, CCDC78, CCDC80, CCDC82, CCDC85B, CCDC86, CCDC9, CCDC97, CCDC9B, CCHCR1, CCL28, CCL3, CCN1, CCN2, CCN5, CCND1, CCND3, CCNF, CCNG1, CCNG2, CCNQ, CCPG1, CCR10, CD151, CD200, CD320, CD34, CD46, CD47, CD70, CD82, CDAN1, CDC16, CDC20, CDC34, CDC37, CDC42EP1, CDC42EP2, CDCA4, CDCA5, CDH24, CDK15, CDKN1A, CDKN2A, CDT1, CEBPD, CECR2, CENPB, CENPM, CEP131, CEP170B, CEP290, CEP57, CERS4, CERT1, CFAP119, CFAP206, CFAP251, CFAP36, CFI, CGGBP1, CHAF1A, CHCHD5, CHCHD6, CHD9, CHERP, CHID1, CHLSN, CHMP1A, CHMP6, CHPF, CHST12, CHST14, CHST2, CHTF18, CIC, CILK1, CIPC, CISD3, CITED2, CKB, CLCF1, CLCN3, CLCN6, CLEC2D, CLIC4, CLN6, CLPP, CLPTM1, CLPTM1L, CLTB, CLUH, CMIP, CMTM1, CMTM7, CNKSR2, CNN2, CNNM4, CNOT3, CNPY4, CNR1, COG3, COG6, COL13A1, COL15A1, COL16A1, COL18A1, COL1A2, COL27A1, COL4A1, COL4A2, COL6A1, COL9A2, COL9A3, COLGALT1, COMMD5, COMTD1, COPE, COPS9, CORO1A, CORO1B, CORO6, CORO7, CORO7-PAM16, COTL1, COX8A, COXFA4L3, CPA4, CPEB2, CPLANE1, CPLX1, CPSF1, CPTP, CRBN, CREBRF, CREG1, CRIM1, CRIP1, CRIP2, CRISPLD1, CROCC, CRYAB, CRYL1, CSF1, CSK, CSNK1E, CSNK1G2, CSRNP1, CTBP1, CTBS, CTDP1, CTDSPL, CTIF, CTSD, CTSE, CTU2, CTXN1, CUBN, CUEDC1, CWC27, CXCL1, CXCL8, CXXC1, CYB5R3, CYP4V2, CYP51A1, DAGLA, DAPK3, DAZAP1, DBI, DBN1, DBNDD2, DBT, DCAF15, DCLK1, DCPH1, DCT, DCXR, DDA1, DDAH1, DDHD2, DDIT3, DDIT4, DDRGK1, DDX28, DDX39A, DDX49, DDX54, DECR2, DEDD2, DEMA1, DEPP1, DEPTOR, DERA, DGAT1, DGAT2, DGCR2, DGCR6L, DGKQ, DGKZ, DHCR24, DHCR7, DHRS13, DHX30, DHX34, DHX37, DIP2B, DIPK1B, DKK1, DLC1, DLX2, DMPK, DMWD, DMXL1, DMXL2, DNAAF5, DNAH14, DNAJB9, DNAJC3, DNAJC5, DNASE1L2, DNLZ, DNM3, DNMT1, DNPH1, DOHH, DOT1L, DPH3, DPP7, DPYSL4, DRAP1, DSEL, DST, DSTYK, DTNA, DTX2, DTX3L, DTYMK, DUS1L, DUS3L, DUSP23, DUSP6, DUSP7, DVL1, DYNC2I2, DYNC2LI1, E2F1, E2F2, E4F1, EBNA1BP2, EBP, ECE1, ECE2, ECI1, ECSIT, EDC4, EEA1, EEF1D, EEF2, EFCAB7, EFHD1, EFHD2, EFNA1, EGFL7, EGLN2, EGR1, EGR3, EHD1, EHMT1, EIF2AK3, EIF3G, ELFN1, ELK1, ELL, ELL2, ELMO3, ELOB, ELOF1, ELOVL6, EMC10, EMC2, EMC6, EME2, EMILIN1, EML3, EN2, ENDOV, ENG, ENGASE, ENKD1, ENOX1, ENTHD1, ENTPD6, EPAS1, EPB41L2, EPHA2, EPHB4, EPN1, EPOP, EPS15, EPS8L2, ERBB3, ERCC1, ERCC2, ERCC4, ERF, ERFE, ERG28, ERO1B, ERVFRD-1, ESCO1, ESRRA, ESS2, ETV2, EVA1B, EXD3, EXOC1, EXOSC4, EXOSC5, F12, F2R, FAAP100, FAAP20, FADS1, FADS2, FAM171A2, FAM174C, FAM178B, FAM219B, FAM234A, FAM3A, FAM43A, FAM47E-STBD1, FAM50B, FAM53A, FAM78B, FAM89B, FAM8A1, FARSA, FASTK, FAT1, FAU, FAXDC2, FBF1, FBLN1, FBRS, FBRSL1, FBXL14, FBXL15, FBXL18, FBXL19, FBXL6, FBXO46, FBXW5, FBXW9, FCHO1, FCRLA, FDFT1, FDPS, FDXR, FEM1B, FEM1C, FGD4, FGF5, FGF7, FHDC1, FHOD1, FJX1, FKBP8, FKRP, FLNA, FLNB, FLNC, FLRT1, FLRT2, FLRT3, FLT1, FLVCR1, FLYWCH1, FLYWCH2, FMN2, FNBP1L, FNDC10, FNIP2, FOSL1, FOSL2, FOXD1, FOXD3, FOXN2, FOXP2, FOXP4, FPGS, FRA10AC1, FRMD3, FRMD8, FSAF1, FSCN1, FSCN3, FSD1L, FST, FSTL3, FUOM, FURIN, FUT8, FUZ, FYB1, FZD1, FZD2, FZD7, FZD8, FZR1, GAA, GABPB2, GADD45B, GADD45GIP1, GAK, GALK1, GALM, GALNT3, GAMT, GANC, GAREM2, GAS2L1, GATA2, GATAD2A, GATD1, GBP2, GCAT, GCHFR, GCNT2, GDF11, GDF15, GET4, GFER, GFUS, GGPS1, GIGYF1, GINS4, GIPC1, GIT1, GJA5, GLI4, GLT8D1, GMEB2, GMIP, GNA11, GNA13, GNB1L, GNB2, GNE, GNPDA1, GNPTAB, GOLGA8B, GOLGB1, GON4L, GP1BB, GPAA1, GPC1, GPD1L, GPER1, GPM6B, GPR137, GPR137B, GPR155, GPR176, GPR180, GPR3, GPRC5A, GPRC5B, GPS1, GPSM1, GPSM3, GPX1, GPX4, GRAMD1A, GRIK2, GRINA, GRK2, GRK3, GRK6, GRN, GRWD1, GSDMD, GSTA4, GSTP1, GTF2F1, GTPBP10, GTPBP3, GTPBP6, GUK1, GXYLT1, GYS1, H1-10, H2AX, H2BC12, H3C4, HACL2, HAGHL, HAS2, HASPIN, HAUS7, HBEGF, HBQ1, HCFC1, HCFC2, HCN2, HDAC10, HDAC5, HDAC7, HDGFL2, HEG1, HELZ2, HERC1, HERC6, HERPUD1, HES4, HEXIM1, HGS, HIC2, HIGD2A, HINT3, HIP1R, HLA-A, HLA-B, HLA-G, HLX, HMCN1, HMG20B, HMGA1, HMGCR, HMGCS1, HMGN4, HMSD, HNRNPA0, HNRNPUL1, HOMER3, HORMAD1, HOXA3, HOXB2, HOXC9, HPCAL1, HPDL, HPS6, HRAS, HRCT1, HRK, HSD17B4, HSD17B7, HSF1, HSPA1A, HSPA1B, HSPB1, HSPB7, HSPBAP1, HSPBP1, HSPG2, HTR2B, HUNK, HYAL2, HYI, IBA57, IBTK, ICAM5, ID1, ID3, IDH1, IDI1, IDUA, IER2, IER3, IER5L, IFI16, IFIT2, IFRD2, IFT80, IFT81, IGFN1, IGHMBP2, IGIP, IGSF11, IGSF8, IKZF5, IL11, IL13RA1, IL16, IL21R, IL24, IL27RA, IL4I1, IL6, IMP3, IMPACT, IMPDH1, INF2, INO80E, INPP5F, INS, INS-IGF2, INSIG1, INTS1, INTS11, INTS5, IPO4, IQCH, IQSEC1, IRAK1, IRF2BP1, IRF2BPL, IRF3, IRS1, IRS2, ISG15, ISOC2, ISYNA1, ITGA3, ITGB4, ITGB5, ITPA, ITPR2, ITPRIP, JAG2, JAZF1, JMJD4, JOSD2, JPH2, JRKL, JUN, JUNB, KAT2B, KATNB1, KCNH1, KCNN4, KCTD14, KCTD21, KCTD5, KDM4B, KDM5B, KDM6B, KEAP1, KHSRP, KIAA2013, KIF18B, KIF1C, KIF22, KIFC3, KLC2, KLF16, KLF2, KLF7, KLHDC4, KLHL17, KLHL24, KLHL26, KLHL7, KMT2B, KMT2E, KPTN, KRAS, KRT15, KRT80, KRT81, KRTAP2-3, L1CAM, LACC1, LAGE3, LAMA4, LAMA5, LAMTOR3, LASP1, LATS2, LBX2, LCAT, LCP1, LDLR, LENG8, LGALS1, LGALS3BP, LHFPL2, LHX4, LIF, LIG1, LIMCH1, LIMD2, LIME1, LIN7B, LIPA, LIPE, LIPT2, LLGL1, LMAN2, LMF1, LMF2, LMNA, LMNB2, LONP1, LONRF1, LONRF2, LOXL2, LOXL3, LPAR6, LPCAT3, LPIN1, LRATD2, LRCH1, LRCH4, LRFN1, LRFN3, LRFN4, LRIG2, LRP1, LRP3, LRP5, LRP8, LRPAP1, LRRC15, LRRC24, LRRC39, LRRC45, LRRC4B, LRRC8D, LRRD1, LRRK2, LRWD1, LSM7, LSMEM1, LSS, LTBP3, LUM, LUZP4, LY6E, LYPLA2, LYPLAL1, LYSET, LYSMD3, LYST, LZTS2, MACO1, MACROD1, MAD1L1, MAD2L2, MAEA, MAFK, MAGI3, MALSU1, MAMDC2, MAMDC4, MAN2C1, MANF, MAP1LC3A, MAP1S, MAP2K2, MAP2K3, MAP2K7, MAP3K10, MAP3K11, MAP3K14, MAP3K2, MAP3K6, MAP7D1, MAP9, MAPK4, MAPK8IP2, MAPK8IP3, MARCHF4, MARK4, MB21D2, MBD3, MBOAT7, MC1R, MCM2, MCM5, MCM7, MCRIP1, MCRIP2, MDGA2, MED16, MED22, MED25, MED30, MEGF6, MEGF8, MEGF9, MELTF, MEPCE, METRN, METRNL, METTL26, MEX3C, MEX3D, MFAP2, MFAP3L, MFSD12, MGA, MGAT1, MGAT5B, MGRN1, MIB2, MICAL3, MICALL1, MICALL2, MICOS13, MICU3, MIDN, MIEF2, MIER2, MIER3, MIF, MIGA2, MIIP, MINDY1, MINDY2, MITF, MLANA, MLF2, MLH3, MLLT1, MLLT11, MLST8, MMP17, MMP9, MMUT, MNX1, MOB1B, MON1A, MORC3, MORN4, MOSPD3, MPG, MPND, MPP4, MREG, MROH6, MRPL12, MRPL23, MRPL28, MRPL34, MRPL35, MRPL36, MRPL38, MRPL4, MRPL41, MRPL43, MRPL52, MRPL55, MRPL57, MRPS12, MRPS2, MRPS24, MRPS26, MRPS34, MRTFA, MSMO1, MT2A, MTA1, MTCL1, MTG2, MTHFR, MTLN, MTMR11, MTSS2, MTURN, MTUS1, MUS81, MVK, MXI1, MYADM, MYBBP1A, MYBL1, MYBL2, MYEOV, MYH14, MYH9, MYO1C, MYO5A, MYO7B, MYO9A, MYOF, MYPN, MYPOP, MZT2A, MZT2B, N4BP2, N4BP2L2, NAA30, NAA38, NAA60, NAB2, NACC1, NACC2, NAPEPLD, NAV1, NAV2, NBEAL2, NBL1, NCALD, NCAPH2, NCDN, NCKAP5L, NCLN, NCOA1, NCOA3, NCOA7, NCOR2, NCS1, NDOR1, NDUFA11, NDUFA13, NDUFA5, NDUFAF2, NDUFAF3, NDUFAF8, NDUFB7, NDUFC2-KCTD14, NDUFS6, NDUFS7, NDUFS8, NDUFV1, NECTIN2, NEDD9, NEGR1, NELFA, NELFB, NEURL2, NF2, NFE2L3, NFIC, NFIX, NFKB2, NFKBIB, NFKBID, NFKBIL1, NFKBIZ, NGFR, NHERF2, NHLRC3, NHP2, NIBAN2, NICOL1, NKD2, NLE1, NLGN1, NME3, NME4, NMRAL1, NMRK1, NMRK2, NNMT, NNT, NOAZFP, NOC2L, NOC4L, NOL12, NOL6, NOP53, NOSIP, NOTCH1, NOTCH3, NOX4, NPDC1, NPIPA1, NPIPB15, NPRL3, NPTX1, NR1H2, NR2F1, NR2F6, NR4A1, NR4A2, NREP, NRGN, NRIP1, NSDHL, NSMAF, NSMF, NSUN5, NSUN6, NT5C, NT5E, NTHL1, NTMT1, NTN4, NUAK1, NUAK2, NUBP2, NUDT12, NUDT14, NUDT16L1, NUDT22, NUDT8, NUMBL, NUP210, NUP62, NXN, NXT1, OAZ1, OBSL1, OCEL1, ODAPH, ODF2L, OGFOD3, OGFR, OMA1, ONECUT2, OPHN1, ORAI1, ORAI2, ORC1, OSBPL5, OSR2, OTOGL, OTUB1, OXLD1, OXTR, P2RY11, P3H3, PACS1, PACSIN3, PAGR1, PAK4, PAM16, PANK3, PANK4, PAQR4, PARP10, PARP4, PARP8, PARP9, PAXX, PCDH1, PCGF2, PCMT1, PCMTD1, PCNX3, PCSK1N, PCSK4, PDE1C, PDIK1L, PDLIM1, PDLIM2, PDLIM7, PDP2, PDXK, PDXP, PDZRN3, PELI3, PELO, PELP1, PEMT, PEPD, PER3, PEX1, PEX14, PEX16, PFAS, PFKFB2, PFKFB3, PFKL, PFKP, PFN1, PGAM5, PGAP6, PGBD3, PGD, PGGT1B, PGLS, PGM2L1, PHF11, PHKB, PHLDA2, PHLDA3, PHPT1, PHRF1, PI4K2A, PIAS4, PIDD1, PIEZO1, PIGL, PIGQ, PIK3CA, PIK3R1, PIK3R3, PIKFYVE, PIM3, PIMREG, PIN1, PIP5K1C, PIR, PITPNM1, PITPNM2, PJA2, PKD1, PKMYT1, PKN1, PKN3, PKNOX2, PKP4, PLA2G4A, PLAG1, PLAT, PLAUR, PLCD3, PLCD4, PLD1, PLD3, PLEC, PLEKHA1, PLEKHA2, PLEKHA4, PLEKHF1, PLEKHF2, PLEKHG1, PLEKHH1, PLEKHH3, PLEKHJ1, PLEKHN1, PLEKHS1, PLGRKT, PLIN3, PLK1, PLOD3, PLP1, PLPP1, PLPP7, PLPPR2, PLXNA1, PLXNB1, PLXNB2, PLXND1, PMEPA1, PMPCA, PNKP, PNPLA2, PNPLA6, PNPLA8, POC1A, POLD1, POLE, POLI, POLK, POLR1G, POLR2E, POLR2I, POLR2J, POLR2L, POLR3GL, POLRMT, POM121, POM121C, POMGNT2, POP7, POU3F2, POU6F1, PPAN, PPAN-P2RY11, PPCDC, PPDPF, PPFIA4, PPM1F, PPM1H, PPM1L, PPP1CA, PPP1R12C, PPP1R13L, PPP1R16A, PPP1R21, PPP1R35, PPP1R37, PPP1R9B, PPP2R3B, PPP2R5A, PPP5C, PPP6R1, PRAG1, PRAP1, PRDM7, PRELID3A, PRKACB, PRKCSH, PRKCZ, PRKD1, PRMT1, PRMT2IP, PRMT7, PRPF31, PRR12, PRR16, PRR19, PRR22, PRR7, PRRC1, PRRC2A, PRSS27, PRSS53, PRXL2A, PSD3, PSMB10, PSMC3IP, PTBP1, PTCH1, PTDSS2, PTGES2, PTMA, PTP4A3, PTPN23, PTPRF, PTPRJ, PTPRS, PTPRZ1, PTRH1, PUF60, PUS1, PUSL1, PWWP2B, PXDC1, PYCR3, PYGB, PYROXD1, QTRT1, R3HCC1, R3HDM4, RAB11B, RAB11FIP3, RAB20, RAB27A, RAB30, RAB36, RAB38, RAB43, RAB5A, RAB5B, RAB6B, RAB8B, RABAC1, RABEP2, RABGAP1L, RABL6, RAC3, RAD23A, RAI1, RALY, RANBP17, RANBP3, RANGAP1, RAPGEF3, RARA, RASGEF1A, RASL11B, RASSF2, RASSF4, RASSF7, RAVER1, RBAK, RBCK1, RBM10, RBM14, RBM24, RBM38, RBM42, RCAN1, RCC1L, RCN3, RCOR2, RDH11, RDH13, RECQL4, REEP4, RELB, RELL2, RELT, REPIN1, RESF1, RETREG1, REX1BD, REXO1, RFNG, RFX1, RFX2, RFX7, RGS16, RGS19, RGS2, RGS3, RHBDD2, RHBDD3, RHOB, RHOT1, RHOT2, RHOV, RHPN1, RIMOC1, RIMS2, RIN1, RIPOR1, RIT1, RITA1, RNASE4, RNASEH2C, RND3, RNF125, RNF126, RNF13, RNF144A, RNF166, RNF19A, RNF44, RNH1, RNPS1, ROMO1, RPL13, RPL18, RPL18A, RPL28, RPL29, RPL36, RPL8, RPLP1, RPLP2, RPP21, RPP25L, RPS15, RPS19, RPS19BP1, RPS2, RPS28, RPS5, RPS6KA4, RPS6KB2, RPS6KC1, RPS9, RPTOR, RPUSD1, RRAGC, RRAGD, RRAS, RRP1, RRP7A, RRP9, RRS1, RSU1, RTEL1, RTL10, RTL8B, RTL8C, RTN4R, RTN4RL2, RUFY3, RUVBL2, RXRA, RXYLT1, SAC3D1, SACK1G, SACK1H, SAFB2, SAMD1, SAMD10, SAMD4B, SAPCD2, SART1, SAV1, SBF1, SBNO2, SC5D, SCAF1, SCAMP1, SCAND1, SCAP, SCARF2, SCD, SCG2, SCLY, SCML2, SCNN1D, SCO2, SCRG1, SCRIB, SCYL1, SDC1, SDC4, SDCBP, SDF4, SDHAF1, SEC14L1, SEC31B, SECTM1, SEL1L, SEL1L3, SELENOH, SELENOM, SELENOO, SEMA4C, SEMA6A, SEMA6B, SENP7, SERINC5, SERPINA3, SERPINB8, SERPINE2, SERTAD1, SERTAD4, SESN2, SESN3, SETD1A, SETDB2, SF3A2, SF3B4, SFRP1, SFXN3, SGK3, SGTA, SGTB, SH2D5, SH3BP1, SH3BP5, SH3GL1, SH3GLB2, SH3PXD2B, SH3TC1, SHC4, SHKBP1, SHPRH, SHROOM2, SHROOM3, SHROOM4, SHTN1, SIGIRR, SIPA1, SIPA1L3, SIRT6, SIVA1, SIX5, SKAP2, SKI, SLAMF7, SLC10A3, SLC12A4, SLC12A9, SLC16A10, SLC16A3, SLC16A4, SLC18B1, SLC19A1, SLC19A2, SLC1A4, SLC1A5, SLC22A4, SLC24A5, SLC25A10, SLC25A16, SLC25A22, SLC25A25, SLC25A33, SLC25A39, SLC25A43, SLC25A6, SLC26A2, SLC29A4, SLC2A1, SLC2A4RG, SLC2A6, SLC2A8, SLC31A1, SLC33A1, SLC35A1, SLC38A10, SLC39A3, SLC39A4, SLC45A3, SLC45A4, SLC4A2, SLC4A3, SLC4A8, SLC50A1, SLC52A2, SLC66A1, SLC66A2, SLC6A15, SLC71A1, SLC75A1, SLC7A11, SLC9C1, SLFN12, SLFN5, SLITRK5, SLITRK6, SLX4, SLX9, SMAD3, SMAD6, SMAGP, SMARCA1, SMARCA4, SMG9, SMIM14, SMO, SMPD4, SMTN, SMURF2, SNAI2, SNAP47, SNAPC1, SNAPC4, SNRPB, SNTA1, SNX10, SNX8, SORBS2, SOX12, SOX5, SOX8, SPATA2L, SPATC1L, SPC24, SPG11, SPHK1, SPHK2, SPINDOC, SPINK1, SPIRE1, SPNS1, SPON2, SPOUT1, SPPL2B, SPRY2, SPSB3, SPTB, SPTBN5, SQLE, SQOR, SRM, SRRT, SSBP4, SSNA1, ST3GAL2, ST3GAL5, ST3GAL6, ST6GAL1, ST6GALNAC2, STAMBPL1, STARD13, STARD4, STARD8, STAU2, STC1, STC2, STK11, STK11IP, STK25, STK32A, STK38L, STKLD1, STMN3, STON1, STOX2, STRIP2, STRN4, STUB1, STX7, STXBP6, SUN2, SURF6, SUSD3, SWT1, SYDE1, SYNC, SYNGR2, SYT11, SYTL5, TACC3, TAF1C, TAF6, TAOK2, TAPBP, TAS1R3, TAS2R5, TAX1BP3, TBC1D19, TBC1D3C, TBC1D3L, TBC1D4, TBC1D7, TBC1D8, TBC1D9B, TBL3, TBX2, TCEA2, TCF3, TCF7, TCIRG1, TCOF1, TDRD3, TDRD7, TDRKH, TEAD4, TEDC1, TEDC2, TELO2, TEPSIN, TERT, TESK2, TF, TFAP2C, TFAP4, TFPT, TGDS, TGFB1, TGFBI, TGM2, THAP4, THAP7, THBS1, THBS3, THOP1, TICAM1, TIGD3, TIGD5, TIMM10B, TIMM13, TIMP3, TINAGL1, TJAP1, TK1, TKFC, TLE3, TM4SF1, TMC6, TMC7, TMCC3, TMCO4, TMED1, TMED10, TMEM102, TMEM106B, TMEM108, TMEM115, TMEM121, TMEM132A, TMEM135, TMEM158, TMEM160, TMEM161A, TMEM161B, TMEM184B, TMEM186, TMEM201, TMEM229B, TMEM236, TMEM250, TMEM259, TMEM267, TMEM39B, TMEM41B, TMEM45A, TMEM47, TMEM50B, TMEM60, TMEM63C, TMEM87A, TMOD1, TMOD2, TMTC2, TMUB1, TNFAIP1, TNFRSF12A, TNFSF9, TNIP1, TNIP2, TNK2, TNKS, TNRC18, TOMM40, TONSL, TP53I13, TP53INP1, TPD52L1, TPGS1, TPM1, TPRA1, TPRN, TPST1, TRABD, TRAF7, TRAK2, TRAPPC14, TRAPPC5, TRAPPC6B, TREX1, TREX2, TRIB1, TRIM16, TRIM2, TRIM28, TRIM36, TRIM39-RPP21, TRIM41, TRIM63, TRIM69, TRIM8, TRIOBP, TRIP10, TRIP4, TRIP6, TRIQK, TRMT1, TRMT13, TRMT2A, TRMT61A, TRMU, TRPM1, TRPM8, TSC1, TSC2, TSC22D2, TSC22D3, TSC22D4, TSEN34, TSEN54, TSLIG3C, TSPAN10, TSPAN15, TSPAN4, TSPO, TSR3, TSSC4, TST, TTBK2, TTC3, TTC39B, TTLL1, TTLL12, TTLL7, TTR, TTYH3, TUBA1A, TUBB4B, TUBB6, TUBE1, TUBGCP2, TVP23C-CDRT4, TWF2, TXNIP, TXNRD2, TYMP, TYW5, U2AF2, UAP1, UBALD1, UBE2J2, UBE2S, UBN2, UBTD1, UBXN6, UGDH, UGT2B7, UHRF1, UHRF2, ULK1, ULK2, UNC93B1, UNKL, UPF1, UQCC3, UQCC5, UQCR11, URGCP-MRPS24, USE1, USP45, USP51, USP54, VARS1, VASP, VAV3, VEZT, VGF, VGLL3, VPS13A, VPS13C, VPS28, VPS37C, VPS37D, VPS50, VPS51, VPS8, VSIR, VWA1, WARS1, WASHC3, WDFY1, WDR18, WDR24, WDR47, WDR5, WDR62, WDR90, WDR91, WFS1, WIPF3, WIPI1, WIZ, WNK2, WNK4, WNT10B, WNT9A, WRAP53, WRAP73, WTIP, WWC1, XAB2, XBP1, XRCC3, XYLB, XYLT2, YDJC, YIPF2, YJU2, YJU2B, YPEL2, ZBED1, ZBED6, ZBTB17, ZBTB25, ZBTB33, ZBTB41, ZBTB42, ZBTB43, ZBTB7A, ZBTB8A, ZC2HC1A, ZC3H12A, ZC3H18, ZC3H3, ZC3H4, ZDHHC12, ZDHHC24, ZDHHC8, ZFP36L1, ZFP41, ZFPL1, ZFPM1, ZFTRAF1, ZFYVE16, ZFYVE26, ZFYVE9, ZGPAT, ZHX1, ZKSCAN1, ZMYM5, ZMYM6, ZMYND19, ZNF10, ZNF106, ZNF117, ZNF155, ZNF219, ZNF224, ZNF25, ZNF256, ZNF280B, ZNF282, ZNF296, ZNF316, ZNF341, ZNF358, ZNF365, ZNF397, ZNF41, ZNF414, ZNF419, ZNF428, ZNF432, ZNF444, ZNF446, ZNF449, ZNF461, ZNF511, ZNF512B, ZNF518A, ZNF524, ZNF549, ZNF564, ZNF576, ZNF579, ZNF593, ZNF598, ZNF623, ZNF624, ZNF628, ZNF652, ZNF653, ZNF654, ZNF668, ZNF672, ZNF678, ZNF717, ZNF768, ZNF777, ZNF787, ZNF813, ZNF823, ZNF836, ZNF84, ZNF862, ZNF865, ZNF90, ZNHIT2, ZNRD2, ZPLD1, ZRANB3, ZSCAN21, ZSCAN30, ZSWIM4, ZYX, ZZZ3
